Source: Rummagene, which extracts columns of genes from supplementary tables. Genes are given as human symbols even where the study used another organism, and not in the table's order.

Genes (212): A1BG A2M ACADL ACP3 ACTA2 ADIPOQ AFM AGT AHSG AKNA ALB AMBP ANPEP APCS APOA1 APOA2 APOA4 APOB APOC1 APOC2 APOC3 APOD APOE APOF APOH APOL1 APOM APP ARHGEF19 ATRN AZGP1 BANP BCHE BEND5 BMP3 BMPR1A BNC2 BST1 BTD C1QB C1QC C1R C1RL C1S C2 C3 C4BPA C4BPB C5 C6 C7 C8B C8G C9 CCDC116 CCDC73 CD14 CDH13 CDH5 CFB CFH CFHR1 CFHR3 CFHR5 CFI CHADL CHL1 CLEC3B CLU CNBD2 CNDP1 CNTRL COL18A1 COMP CP CPB2 CPN1 CPN2 CRTAC1 CSF1R DBH DCD ECM1 EFEMP1 ELAPOR2 ENPP2 F10 F11 F12 F13A1 F13B F2 FAM117A FBLN1 FCN3 FETUB FGA FGB FGG FN1 FREM2 FREM3 FSIP2 GAPDH GC GGH GP1BA GPLD1 GSN HABP2 HBB HBD HERC2 HGFAC HP HPR HPX HRG HSPG2 HTRA3 ICAM1 ICAM2 IGFALS IGFBP3 IGLL1 IGLL5 INHA INHBA IRGQ ITIH1 ITIH2 ITIH3 ITIH4 KLKB1 KNG1 KRT1 KRT10 KRT14 KRT2 KRT5 KRT6A KRT9 LAMA1 LAMB2 LAMC1 LAMP1 LBP LCAT LGALS3BP LPL LRG1 LRR1 LUM LYVE1 MAN1A1 MCAM MYO15A NPTX2 NRP1 OAF OLFM1 ORM1 ORM2 PGLYRP2 PI16 PIGR PLG PLTP PMEL PON1 PROC PROS1 PROZ PRSS1 PTK2B PTPRJ PZP QSOX1 RNF40 SAA2 SAA4 SELL SEMA3F SEMA7A SERPINA1 SERPINA10 SERPINA3 SERPINA4 SERPINA5 SERPINA6 SERPINA7 SERPINC1 SERPIND1 SERPINE2 SERPINF1 SERPINF2 SERPING1 SHBG SPP2 SPTBN4 TF TFRC TIMP1 TNFAIP6 TNFRSF10D TNFRSF1A TRRAP TTR UNC79 VASN VCAN VTN
Column: pone.0214742.s001.xlsx-Sheet1-Gene_ID
Caption: our study, a total of 1,880 peptide groups belonging to 282 proteins were identified (**S1 Table**)  List of all proteins obtained from follicular fluid glycoproteins enrichment using Lectin-based approach and LC-nano-ESI-MS/MS.(XLSX)  Click here for additional data file

Paper: PMC6448921
